Gene lists read by software from the paper's tables and supplementary files (Rummagene). Names were converted to human gene symbols, whatever the organism studied; row order is not kept.

Genes (5): PCDHAC1 BAZ2B DAPL1 PCDHA7 DNAJC14
Column: v1.xml-Table_4-Gene

Paper: PMC13606449
